Paper: PMC11336371
Source: Rummagene, which extracts columns of genes from supplementary tables. Genes are given as human symbols even where the study used another organism, and not in the table's order.

Column: mmc4.xlsx-Sheet1-349_up-expressed_DEGs
Genes (303): HNF4G, AFF4, ARMC1, MAP2K5, PPP1R3B, SNX14, KLHL24, RNF130, SLC6A1, AGAP1, KRTAP15-1, MS4A10, ISOC1, EPYC, YBX1, FAM76B, ERMAP, MRPL45, USP49, SAT2, DAPK1, MTREX, ACADL, CFHR5, SNX13, ABAT, TCEA3, GRB14, NBPF11, CALM1, ATOSA, OR2C3, ZDHHC17, GDI2, PPP1CA, DCUN1D1, DTWD2, RPL9, HSD11B1, CITED2, POLR2J3, IREB2, POU4F3, PTTG2, ARHGDIA, WBP2, PKD2, HSD17B7, KYNU, DPYD, GPAM, SMARCA2, INIP, LRRFIP1, HSDL1, COMMD10, CLCA4, CD5L, CYP3A4, AGL, FBXL17, NR3C2, WAC, SLC6A13, TFR2, MFSD11, PABPC1, RUFY2, ZC3H12B, NFIA, ZBTB44, CPNE3, FCAR, CDK5R2, AHR, DSTN, FMO3, CMPK1, KRTAP2-1, TMEFF2, GPR50, MEIS1, MORC3, LUC7L3, PINK1, ALDH6A1, CTRC, TFRC, USP47, MIGA1, ACSL1, PGCKA1, DYNLT2, RCBTB2, SLAIN1, RTN3, PTBP2, TMT1A, UBQLN2, RBM26, OCIAD1, PRKAB2, SEPHS1, BLVRB, FKTN, ASS1, CCBE1, KLB, ALDH5A1, PIK3C3, MSH3, UNC13A, CCDC22, GNAI1, PABIR2, ZNF33A, HECTD1, ZNF789, XYLB, YEATS4, RPRM, HNRNPA2B1, BTBD1, ARID4A, GOLM2, RAB18, RDX, PICALM, RUNDC3B, SULT1C4, DENND11, TRIM24, DCUN1D4, GRN, BBS10, MAOB, ACOT8, ARL16, N4BP2L1, TMEM26, ABHD5, ALDH1A1, CLIC4, PTPRB, KLHL2, IL2, SLK, FNDC3A, KRIT1, KMT2A, KLF3, OAT, GRAMD1C, SLC18A1, SERPINF1, GBP7, F2R, UNC5CL, EHD3, MTPN, ANAPC16, NOMO3, PHLDB2, PLPP3, FXYD1, ZNF559, PPA2, SLC17A3, LIME1, PRKCA, EPAS1, UBXN2B, MBNL1, KCTD3, ABCB10, DMAC2L, STX7, GAP43, RPS3A, ZFP30, RPL37A, IMPA1, BLZF1, CMKLR2, GPHRB, LYNX1, GBE1, TUBGCP6, HHEX, MGA, BMPR2, FCGRT, HSP90AB1, ZFHX4, WDR82, RBM34, RAB33B, RGS5, RNF170, SORD, UGT1A4, MYO1B, ZNF333, LRIG1, MTTP, ANKRD30A, PCGF5, GAB1, GAS2, STK3, KAT6A, IYD, ATG14, TIAL1, NT5E, VPS36, SBF2, SIGMAR1, STAG1, PAH, DIP2B, SOCS5, NADK2, DMGDH, ST13, ADD3, NDFIP1, CES1, USP12, SMPDL3A, QDPR, NMD3, TDRD1, WNT5A, NGLY1, HS2ST1, VPS26A, PPARA, PRPS2, DEPDC7, ACSM2B, YTHDF1, APIP, ZZZ3, CALCOCO2, USP21, ZFP36L1, MEX3C, CDKN2AIP, PDIK1L, NLRP7, LRRTM4, PLS1, SIRT1, EPB41L5, HNRNPK, SBDS, PIPOX, TAPT1, RTN4, NDUFB10, ZNF558, KCTD20, SLC25A1, SLC7A2, UFL1, SLC1A2, ACAP2, KTN1, ZNF700, MTMR4, ATP5IF1, EPOR, TBC1D9, IVNS1ABP, EVI5, SMARCA1, CNBP, TRIT1, RETREG1, SLC35E1, LRP1, DMC1, PFN2, CYP4F3, RPLP1, MACROD1, ENPP1, TLK1, FAM8A1, SLC6A12, WDR37, MAN1A1, TRAPPC11, TUBB, RPL7, VPS13A, PIK3R4, FXN, SLC38A2, NAT2, DDX51, ACAD10

Column: mmc4.xlsx-Sheet1-260_down-expressed_DEGs
Genes (221): MRPL17, TUBG2, GPR171, PSMC3, CCDC12, VAMP8, MPL, PAQR4, DPF2, SLC17A5, EHD1, TST, SDF2, CCDC9B, DYNLT1, IFI6, REXO2, ARHGEF19, MED6, TMEM258, GPR153, EVI5L, RAB1A, ATP6V1E1, KCNE5, TMED3, VASH1, RTCB, RASSF4, SSU72, MX1, BOLA3, NDUFB2, E2F3, GNPTAB, NDUFS7, FAM114A2, ELOA, ATOX1, CAPZA2, RPUSD3, MPPE1, RAP1GAP, INTS12, WDR18, ZNF613, H2BC12, ADSL, TMEM138, C2CD2, MYO19, ZNF212, UBE2L6, AP4B1, IFT43, PHKA1, ATG7, OR52K1, GMPR, KCNS3, ALDH18A1, DHX37, DYRK4, C19orf53, HELZ2, TMOD4, HSBP1, SPRYD4, SLC1A7, KRT72, ACTR1A, UNC5C, USP28, NAT10, SRPRB, MYG1, FLYWCH1, SLC25A28, ANKRD39, NDUFA8, BAG3, PIGS, SNAPC2, CA4, BPIFB3, FSTL4, E4F1, CETN2, COX10, SLC12A9, LIPE, BCAS1, EIF4E2, SYNE3, CCL5, SNRPB, LMNA, ATP6V0E1, COG8, PMP22, PDCD2L, NGRN, DDO, SPHK2, PIN1, UBB, UBE2J1, ZNF713, COA3, FEM1A, ARL15, COL14A1, FIP1L1, BRMS1, MICB, TLDC2, SPATA4, CCDC106, APOL2, HES4, MXD4, CARHSP1, MED29, DEDD2, MMP19, RBM14, AIF1, ZNF98, DBNL, EXOSC7, RCC2, MGAT5B, TP53I3, IFI35, NXN, ISG15, CYP11A1, SLC27A3, ROMO1, IFI27, SPNS1, TPD52L2, PTGES2, TIMP1, SRGAP3, KRTCAP2, ATF6, BSCL2, CDHR2, ZNF696, CXCL16, ZNF672, CHST6, FIRRM, YBX3, PARP12, ARMC7, PSME2, NIP7, PBX3, ARG2, HGS, MXRA5, TM4SF5, OAS1, C1orf216, GPR68, XAF1, HARS1, FBXO6, MRPS11, BICRA, PROKR2, CFDP1, SNX6, B4GALT7, SLC15A3, SLC18B1, HOXB2, PGBD4, PARD6B, TIPARP, RNPEP, ST3GAL2, GNL3, REC8, PSMB10, EXT1, SZRD1, H2AB2, MYDGF, TEX10, FAM53C, SMCO4, PAFAH1B3, CYB561D2, RNF34, DIABLO, CCND3, DTX3L, CDC50B, CASP3, INHBE, ALG9, COG2, CDKN1A, LYZ, TMEM186, SNX11, MRPS18A, UIMC1, APBB3, MDGA1, PI4K2A, DNAJC8, ABI3BP, MYLK2, PRDX1, ATP6V1F, RGL1, IFITM2
